Paper: PMC5198054
Gene lists read by software from the paper's tables and supplementary files (Rummagene). Names were converted to human gene symbols, whatever the organism studied; row order is not kept.

Column: pharmaceuticals-09-00080.nxml--Protein
Caption: to directly phosphorylate ZIP7, it is likely that it also phosphorylates other zinc transporters. **Table 1**  Phosphorylated sites predicted in the zinc channelsZIP1ZIP2ZIP3ZIP4ZIP5ZIP6ZIP7ZIP8ZIP9ZIP10ZIP11ZIP12ZIP13ZIP14ZNT1ZNT2ZNT3ZNT4ZNT5ZNT6ZNT7ZNT8ZNT9ZNT10
Genes (20): SLC39A14 SLC39A6 SLC39A11 SLC39A12 SLC30A1 SLC39A13 SLC39A8 SLC30A4 SLC30A7 SLC39A7 SLC39A5 SLC30A6 SLC39A1 SLC30A5 SLC30A2 SLC39A10 SLC30A9 SLC30A3 SLC30A10 SLC39A9
